Gene lists read by software from the paper's tables and supplementary files (Rummagene). Names were converted to human gene symbols, whatever the organism studied; row order is not kept.

Genes (17): AKT1 ALK BRAF CD74 EGFR EML4 ERBB2 FGFR2 KDR KRAS MYCL RB1 ROS1 SMARCA4 STK11 TFG TP53
Column: pone.0058714.s002.xlsx-Table_S3-Unnamed_2; pone.0058714.s002.xlsx-Table_S11-Unnamed_1
Caption: (Tables S1, S2, S3, S4, S5, S6, S7, S8, S9, S10, S11, S12 in **Information S2**)  Supplemental Table. (XLSX)  Click here for additional data file

Genes (213): ADGRG6 ADPRS AKAP6 ALPK1 ANAPC5 ANKRD34B AP1S3 APLNR APLP2 ARMC3 ASAP2 ASTN1 ATF4 BMP5 BNIP1 BRD7 C2CD5 C9orf85 CACNG5 CALCR CALR3 CASR CATSPERE CCDC183 CDC27 CEP295 CFAP44 CFAP52 CIMIP6 CLPB COL11A1 CR1 CRACD CRIM1 CRNN CSN2 CTBP2 CYLC2 DACT1 DDX3X DDX5 DDX59 DHRS11 DMWD DNAH7 DNAH8 DNAJC5G DUX4 EFHC2 EIF3D EIF4A1 ELOA ENTPD5 EPAS1 EPC1 EXOSC2 F9 FAM120B FAM131A FAS FBXL4 FER1L6 FGB FGD4 FMN2 FRG2B GAL GCN1 GDPD4 GFM1 GGT1 GOLGA2 GRM5 GTPBP2 HMGB2 HRNR HSPA1B HYDIN IGDCC4 ITPR1 JMJD1C KIAA0319 KIF20B KMT2A LAMB4 LDHB LIFR LOXL1 LRP1B LRRC7 MAGI2 MAP4K1 MAPK6 MCHR2 MMP26 MRGPRD MROH9 MYPN MYT1L NAAA NBEA NBPF10 NBPF8 NFAT5 NIPBL NLRP8 NPR2 NSRP1 NUP107 NYAP2 OGDHL OR2T2 OR2T33 OR2T8 OR4K17 OR51D1 OR51S1 OR5AC2 OR5M9 OXSM PABPC3 PCSK7 PDE4DIP PDHA1 PEX3 PIK3C2G PIK3R2 PKD2L1 POTEA PPP1R12B PPP3CC PPRC1 PRLR PRNP PTPRT PTPRZ1 RAD54B RBM46 REP15 RIMBP3 RNF103 RPAP3 RSF1 SACK1B SC5D SCEL SCN2A SCUBE1 SETMAR SFI1 SIRAL1 SLC22A24 SLC24A2 SLC8A1 SLCO1B3-SLCO1B7 SOS1 SOX5 SP140 SPIN2A SRCAP STAT5A STAU2 STX6 SYNRG TBC1D2 TCF20 TEX15 TFEC TKTL1 TLN1 TMEM131L TNFRSF10A TOX TTLL5 TTN UBA2 UBQLNL USH2A WNT3 XIRP1 XPO6 ZFHX4 ZFP14 ZFYVE16 ZFYVE9 ZIM3 ZMYM6 ZNF101 ZNF138 ZNF14 ZNF17 ZNF277 ZNF285 ZNF33A ZNF415 ZNF470 ZNF510 ZNF532 ZNF610 ZNF616 ZNF624 ZNF625 ZNF705G ZNF726 ZNF727 ZNF730 ZNF735 ZNF808 ZNF883 ZNF99 ZSCAN4 ZSCAN5B ZSWIM6
Column: pone.0058714.s002.xlsx-Table_S4-Unnamed_2
Caption: (Tables S1, S2, S3, S4, S5, S6, S7, S8, S9, S10, S11, S12 in **Information S2**)  Supplemental Table. (XLSX)  Click here for additional data file

Paper: PMC3604164
